Source: Rummagene, which extracts columns of genes from supplementary tables. Genes are given as human symbols even where the study used another organism, and not in the table's order.

Genes (62): H3C7, SLAMF1, H3C14, PRR11, H3C10, CDC6, ESCO2, VCAN, KIF4B, H1-5, H2AC14, BUB1B, CCDC167, ASF1B, H2AC4, NDC80, H2BC11, H3C2, H2AC16, ADAMTS14, OAS3, MARCKS, TRIP13, CCDC170, KIF11, H3C3, MMP9, H2AC11, SHCBP1, H4C1, CCNA2, SPC25, NEIL3, PIM1, H3C13, MYC, ICAM1, TNFRSF9, GIMAP8, ZNF367, CLSPN, MKI67, CSF2, CD207, H3C8, H4C9, H2BC3, BIRC3, H2BC9, CDCA3, MAD2L1, CXCL8, TOP2A, GNAZ, HIRIP3, H2BC17, H2BC13, CENPF, CHST2, CEP55, HBD, RRM2
Column: BLOOD_BLD-2023-022079-mmc2.xlsx-S2-Supplemental_Table_2_Differentially_expressed_genes_in_healthy_and_AML_progenitors_upon_IL-1β_stimulation; BLOOD_BLD-2023-022079-mmc2.xlsx-S3-Supplemental_Table_3_Log2_Counts_Per_Million_in_RNA-Seq_analysis_of_healthy_and_AML_progenitors_upon_IL-1β_stimulation

Genes (27): CCDC170, TNFRSF9, ASF1B, MCM4, H2AC14, ICAM1, MAD2L1, CHAF1B, CLSPN, IL1B, GAPDH, CCNA2, SDC4, RRM2, CD40, CCL24, IL1R1, IL13RA1, GUSB, JUN, E2F2, BIRC3, H1-5, MCM5, GIMAP8, MARCKS, CDC6
Column: BLOOD_BLD-2023-022079-mmc2.xlsx-S4-Supplemental_Table_4_Genes_assessed_in_healthy_and_AML_cells_upon_IL-1β_stimulation_by_TaqMan_low_density_array

Paper: PMC11340594
